Paper: PMC9749953
Gene lists read by software from the paper's tables and supplementary files (Rummagene). Names were converted to human gene symbols, whatever the organism studied; row order is not kept.

Column: Table2.DOC-0-Gene_ID
Caption: Click here for additional data file
Genes (105): ABCG1, ADA2, AIF1, ALOX5, ANKRD22, APOL1, APOL3, ARHGAP25, BTK, C1QA, C1QB, C1QC, C1orf162, C3AR1, CASP5, CCL19, CCL3, CCL5, CCL8, CCR1, CD14, CD163, CD300LF, CD38, CD40, CD72, CD74, CD80, CD84, CD86, CFB, CLEC4A, COL4A4, CR1, CSF1R, CYBB, CYRIA, DOCK2, FCGR1A, FGF1, GNLY, GPR84, GZMB, HAVCR2, HCK, HLA-B, HLA-DMA, HLA-DMB, HLA-DOA, HLA-DPA1, HLA-DPB1, HLA-DQA1, HLA-DRA, HSD11B1, IFI30, IGSF6, IL10, IL15RA, IL18BP, IL18RAP, IL2RA, IL33, IRF1, IRF8, ITGB2, ITM2A, JAML, KIR2DL4, KIR3DL2, KLRC1, LAPTM5, LCP1, LILRB2, LILRB3, LILRB4, LYN, LYZ, MS4A6A, MS4A7, MYO7A, NCF4, PILRA, PIM2, PLEK, PTAFR, RARRES1, RASSF4, RASSF5, RNASE6, SIGLEC10, SLAMF8, SLC15A3, SLC2A5, SLC7A7, SLCO2B1, SRGN, STX11, TGM2, TLR8, TNFAIP2, TNFSF13B, TYROBP, UCP2, VNN1, VSIG4

Column: Table1.DOC-0-Gene_ID
Caption: Click here for additional data file
Genes (723): ABCB1, ABCC3, ABCD2, ABCG1, ABI3, ACAP1, ACRBP, ACSL5, ADA2, ADAM28, ADAM8, ADAMDEC1, ADGRE1, ADGRG5, ADORA2A, AGAP2, AIF1, AIM2, AKAP5, AKNA, ALOX5, ALOX5AP, AMPD1, AMPD3, ANKRD22, ANO9, AOAH, APBB1IP, APOBEC3G, APOBEC3H, APOBR, APOL1, APOL3, APOL4, ARHGAP15, ARHGAP25, ARHGAP27, ARHGAP30, ARHGAP9, ARHGDIB, ARL11, ARRDC5, ASCL2, ASGR2, ATP2A3, ATP8B4, AXL, BANK1, BCAS4, BCL11B, BCL2L14, BEND4, BIN2, BIRC3, BLK, BLNK, BTG2, BTK, BTLA, C10orf105, C11orf21, C16orf54, C19orf38, C1QA, C1QB, C1QC, C1R, C1S, C1orf162, C1orf54, C2, C3, C3AR1, C4A, C5AR2, CACNA1I, CALHM6, CAMK4, CARD11, CARD9, CARMIL2, CASP5, CASS4, CCDC141, CCDC152, CCDC170, CCDC69, CCDC88B, CCDC88C, CCL13, CCL19, CCL2, CCL23, CCL3, CCL4, CCL4L2, CCL5, CCL8, CCND2, CCR1, CCR2, CCR4, CCR5, CCR6, CCR7, CCR8, CCRL2, CD14, CD163, CD180, CD19, CD1B, CD1C, CD1D, CD2, CD200R1, CD209, CD226, CD244, CD247, CD27, CD274, CD28, CD300A, CD300C, CD300LF, CD33, CD37, CD38, CD3D, CD3E, CD3G, CD4, CD40, CD40LG, CD48, CD5, CD52, CD53, CD6, CD69, CD7, CD70, CD72, CD74, CD79A, CD80, CD84, CD86, CD8A, CD8B, CD96, CEACAM21, CEACAM4, CFB, CFH, CFP, CHI3L1, CHI3L2, CIITA, CLDN11, CLEC10A, CLEC12A, CLEC17A, CLEC4A, CLEC4E, CLEC7A, CLEC9A, CLIC2, CLIC5, CMKLR1, CNR2, COL4A3, COL4A4, CORO1A, CP, CR1, CR2, CRTAM, CSF1, CSF1R, CSF2RA, CSF2RB, CSF3R, CST7, CTLA4, CTSS, CTSW, CXCL10, CXCL11, CXCL13, CXCL16, CXCL9, CXCR3, CXCR4, CXCR5, CXCR6, CYBB, CYFIP2, CYRIA, CYSLTR1, CYTH4, CYTIP, DAPK2, DAPP1, DBH, DCANP1, DEF6, DENND1C, DENND3, DERL3, DGKA, DHRS3, DNAJC5B, DOCK2, DOCK8, DOK2, DPEP2, DPYD, DTHD1, DUSP26, EBI3, ECEL1, ELAPOR1, ELMO1, EMB, EPHB2, EPSTI1, ERMN, ETV7, EVI2A, EVI2B, EXOC3L4, FAM107B, FAM20A, FASLG, FBP1, FCER1G, FCER2, FCGR1A, FCGR2C, FCGR3A, FCHO1, FCN1, FCRL1, FCRL2, FCRL3, FCRL5, FCRL6, FERMT3, FFAR4, FGD2, FGD3, FGF1, FGL2, FGR, FLI1, FLT3, FLT3LG, FMNL1, FMO2, FOXP3, FPR1, FPR2, FPR3, FUT7, FYB1, GAB3, GAPT, GATA3, GBP1, GBP2, GBP4, GBP5, GCNT1, GFI1, GGTA1, GHRL, GIMAP1, GIMAP4, GIMAP5, GIMAP6, GIMAP7, GIMAP8, GLIPR1, GMFG, GNGT2, GNLY, GPA33, GPBAR1, GPR132, GPR141, GPR171, GPR174, GPR18, GPR183, GPR34, GPR55, GPR65, GPR82, GPR84, GRAP2, GRIN3A, GTSF1, GZMA, GZMB, GZMH, GZMK, HAMP, HAVCR2, HCK, HCLS1, HCST, HID1, HK3, HLA-B, HLA-DMA, HLA-DMB, HLA-DOA, HLA-DOB, HLA-DPA1, HLA-DPB1, HLA-DQA1, HLA-DQA2, HLA-DQB1, HLA-DQB2, HLA-DRA, HLA-DRB1, HLA-DRB5, HSD11B1, HSH2D, HVCN1, ICAM2, ICOS, IDO1, IFI30, IFNG, IGSF6, IKZF1, IKZF3, IL10, IL10RA, IL12RB1, IL15, IL15RA, IL18, IL18BP, IL18R1, IL18RAP, IL21R, IL2RA, IL2RB, IL2RG, IL32, IL33, IL3RA, IL4I1, IL7R, INPP5D, INSL3, IPCEF1, IRAG2, IRF1, IRF8, ITGA4, ITGAD, ITGAL, ITGAM, ITGB2, ITGB7, ITK, ITM2A, JAK3, JAKMIP1, JAKMIP2, JAML, JCHAIN, JSRP1, KCNA3, KCNK13, KCNMA1, KCNMB1, KIAA0040, KIF19, KIR2DL4, KIR3DL2, KLHDC7B, KLHL6, KLRB1, KLRC1, KLRC4, KLRD1, KLRK1, KYNU, LAG3, LAIR1, LAIR2, LAMP3, LAPTM5, LAT, LAT2, LAX1, LBH, LCK, LCP1, LCP2, LGALS2, LGALS9, LGALS9C, LILRA1, LILRA4, LILRA5, LILRA6, LILRB1, LILRB2, LILRB3, LILRB4, LILRB5, LIME1, LMO2, LPAR5, LRRC25, LSP1, LST1, LTA, LTB, LY75, LY86, LY9, LYN, LYZ, MACC1, MAN1A1, MAP4K1, MARCO, MEI1, MFNG, MILR1, MLXIPL, MMP25, MNDA, MPEG1, MRC1, MS4A1, MS4A4A, MS4A6A, MS4A7, MSR1, MYO1F, MYO1G, MYO7A, NCF1, NCF2, NCF4, NCKAP1L, NCR1, NCR3, NEXN, NFAM1, NIBAN3, NKG7, NLRC3, NLRC4, NLRP1, NLRP3, NLRP7, NMUR1, NOD2, NTNG2, NUGGC, OSCAR, OTOF, OTULINL, P2RX1, P2RY10, P2RY12, P2RY13, P2RY14, P2RY6, P2RY8, PACSIN1, PARP15, PARP8, PARVG, PCED1B, PDCD1, PDCD1LG2, PDE6B, PEAK3, PIK3AP1, PIK3CG, PIK3R5, PIK3R6, PILRA, PIM2, PIPOX, PKHD1L1, PLA2G2D, PLA2G7, PLAAT4, PLAC8, PLCB2, PLCL2, PLD4, PLEK, PNOC, POU2AF1, POU2F2, PPP1R16B, PRAM1, PRDM1, PRDM8, PRF1, PRKCQ, PRR5L, PSD4, PSMB9, PSTPIP1, PSTPIP2, PTAFR, PTGDR, PTGER2, PTGER4, PTK2B, PTPN22, PTPN6, PTPN7, PTPRC, PTPRCAP, PTPRE, PTPRO, PVRIG, PYHIN1, RAB37, RAC2, RARRES1, RASAL3, RASGEF1B, RASGRP1, RASGRP2, RASSF4, RASSF5, RBM47, RBP5, RCSD1, RGL4, RGS18, RGS9, RHOF, RHOH, RHOU, RNASE2, RNASE6, RNASET2, RSAD2, RSPO3, RTN1, RTP5, RUFY4, S1PR4, SAMD12, SAMD3, SAMHD1, SAMSN1, SASH3, SCIMP, SECTM1, SEL1L3, SELENOP, SELL, SELPLG, SEMA4D, SERPINA1, SERPING1, SH2D1A, SH2D1B, SHISAL2A, SIDT1, SIGLEC1, SIGLEC10, SIGLEC11, SIGLEC14, SIGLEC5, SIGLEC6, SIGLEC7, SIGLEC8, SIGLEC9, SIRPB2, SIRPG, SIT1, SKAP1, SLA, SLA2, SLAMF1, SLAMF6, SLAMF7, SLAMF8, SLC12A3, SLC15A3, SLC1A3, SLC27A2, SLC2A5, SLC38A1, SLC40A1, SLC43A2, SLC7A7, SLC8A1, SLC9A9, SLCO2B1, SLFN11, SLFN12L, SMCO4, SMIM43, SNAI3, SNX20, SOCS1, SP140, SPATC1, SPI1, SPIB, SPN, SPNS3, SPOCK2, SRGN, SSTR2, ST8SIA4, STAC3, STAP1, STAT4, STK17B, STX11, SUCNR1, SUSD3, SYTL3, TAGAP, TARP, TAS1R3, TASL, TBC1D10C, TBX21, TBXAS1, TC2N, TCL1A, TENT5C, TESPA1, TFEC, TGM2, THEMIS, TIFAB, TIGIT, TIMD4, TIPE2, TLR10, TLR2, TLR4, TLR7, TLR8, TLR9, TMC8, TMEM130, TMEM150B, TMEM156, TMEM176A, TMEM176B, TMEM273, TMEM52B, TMPRSS3, TNF, TNFAIP2, TNFAIP8, TNFRSF11B, TNFRSF13B, TNFRSF17, TNFRSF18, TNFRSF1B, TNFRSF25, TNFRSF4, TNFRSF8, TNFRSF9, TNFSF10, TNFSF12-TNFSF13, TNFSF13B, TNFSF14, TNFSF8, TNIP3, TOGARAM2, TOX, TOX2, TRAF3IP3, TRANK1, TRAT1, TREML2, TRIM22, TSHR, TSPAN32, TTC24, TYROBP, UBASH3A, UBD, UCP2, VAV1, VCAM1, VMO1, VNN1, VNN2, VPREB3, VSIG4, VSIR, WAS, WDFY4, XCL1, XCL2, XCR1, XIRP1, ZAP70, ZBED2, ZBP1, ZBTB32, ZC3H12D, ZMYND15, ZNF683, ZNF80, ZNF831

Column: fgene-13-1081418.pdf-6-EPC
Genes (10): C1QB, CCR1, CD163, CD86, CSF1R, CYBB, IRF8, ITGB2, LILRB2, TYROBP

Column: fgene-13-1081418.pdf-6-MNC; fgene-13-1081418.pdf-6-Degree; fgene-13-1081418.pdf-6-Closeness
Genes (10): C1QB, CD163, CD80, CD86, CSF1R, IL10, IRF8, ITGB2, LILRB2, TYROBP

Column: fgene-13-1081418.pdf-6-MCC
Genes (10): C1QA, C1QB, CCR1, CD86, CSF1R, CYBB, FCGR1A, ITGB2, TLR8, TYROBP

Column: fgene-13-1081418.pdf-6-Radiality
Genes (10): CD163, CD80, CD86, CSF1R, IL10, IRF8, ITGB2, LILRB2, TLR8, TYROBP

Column: fgene-13-1081418.nxml--EPC
Caption: PPI network, we evaluated the top 10 genes of BRAF patients using six algorithms (**Table 2**)  Screening of hub genes using six algorithms in cytoHubba. The bold value represents Hub genesTYROBPCD86IRF8CD80CSF1RCD163ITGB2IL10LILRB2TLR8
Genes (6): C1QB, CCR1, CD163, CYBB, IRF8, LILRB2

Column: fgene-13-1081418.nxml--MNC; fgene-13-1081418.nxml--Degree; fgene-13-1081418.nxml--Closeness
Genes (6): C1QB, CD163, CD80, IL10, IRF8, LILRB2

Column: fgene-13-1081418.nxml--MCC
Genes (6): C1QA, C1QB, CCR1, CYBB, FCGR1A, TLR8

Column: fgene-13-1081418.nxml--Radiality
Genes (6): CD163, CD80, IL10, IRF8, LILRB2, TLR8
